Paper: PMC12504071
Gene lists read by software from the paper's tables and supplementary files (Rummagene). Names were converted to human gene symbols, whatever the organism studied; row order is not kept.

Column: Table_1.XLSX-Table_S3-Unnamed_4
Genes (20): TAFA2 KRT83 KRT5 NVL PDE4B NUDT21 SSBP2 CTNND2 HOMER1 LEPROT OCA2 FRAS1 NOS1AP CFAP43 NBPF4 ATP8B4 LCT TM9SF2 BTNL2 ABCC4
